Source: Rummagene, which extracts columns of genes from supplementary tables. Genes are given as human symbols even where the study used another organism, and not in the table's order.

Genes (13): CYP2B6, CYP2C19, CYP2C8, CYP2C9, CYP2D6, CYP3A4, CYP3A5, DPYD, NAT2, NUDT15, SLCO1B1, TPMT, UGT1A1
Column: jpm-12-00667.nxml--Gene
Caption: UGT1A1 [23]. In total, our assay can detect 145 unique gene haplotypes shown in **Table 7**  Pharmacogenetic haplotypes detected by assayCYP2B6CYP2C19CYP2C8CYP2C9CYP2D6 1CYP3A4CYP3A5DPYDNAT2NUDT15SLCO1B1TPMTUGT1A1

Paper: PMC9147210
